Source: Rummagene, which extracts columns of genes from supplementary tables. Genes are given as human symbols even where the study used another organism, and not in the table's order.

Genes (168): CTU1, BTG3, KNL1, SMG6, NHERF1, PYM1, NUF2, MAP3K13, H2BC21, RPL35A, TYMS, XRCC5, PDCD4, SMC2, KIF2C, PPM1G, DUSP11, RRM2, ZWILCH, CLASP1, MICA, JADE1, MPHOSPH9, CDC25B, CKS2, CEP135, BNIP3, APBB1, TNFSF13, LLGL1, FASTKD4, MSH5, ACVRL1, CCNA2, TOP2A, AMOT, CSNK1E, VDR, H1-4, GPS2, ERCC3, BICD1, SIRT1, CDC20, FANCC, XPC, ERCC1, PPP2R3B, CIT, NCAPH, TUBG1, TGFB2, FAS, RAD54L, BUB1, TRIAP1, KIF23, ARL2, EIF3A, CCDC88A, BUB3, USP22, FMN2, SMC4, PRLR, KPNA2, CSNK1D, H2AX, SPAG5, UBE2C, TPX2, MAD2L2, BARD1, MIS12, PSRC1, HPRT1, CNOT12, AURKA, CAT, RACGAP1, DOCK7, KIF15, CDC42, DDX11, MAP3K2, SMARCAL1, TENT4A, SOAT1, GNMT, AMFR, CDC25C, NCAPG, ESPL1, SMC3, CCND2, CKAP5, BTG2, RNASEH2A, PRC1, KIFC1, NPM2, SH3BGR, ZWINT, ABI2, ANLN, CDKN2D, TTK, CDKN3, TGFB3, PIN1, IRS1, PRPF8, INTS5, APPL1, CENPE, ACVR1B, FOXM1, AIFM2, TSPYL2, SHMT1, SKA2, STMN1, INCENP, DERL2, HNRNPUL1, PIF1, KRT19, NCAPD2, DNMT1, BUB1B, CKS1B, SH3BP4, ETS1, SYK, CAV2, GTSE1, CYP27B1, CDC27, NCK1, FANCG, OGG1, ZFP36, NDC80, CAV1, SMNDC1, TTF2, ADORA2B, APOM, NEK2, CENPF, RAD51AP1, PTK2B, NUSAP1, EIF4G2, CDCA8, KIF11, SESN1, DLGAP5, BIRC5, DCTN1, FLNA, DTYMK, HJURP, SNRNP200, GJC1, CEP250, ADD1, PLK1
Column: pone.0025991.s001.xlsx-CENPA-Unnamed_1
Caption: using CIMminer (http://discover.nci.nih.gov/cimminer/). The lists of genes in each GO category are accessable in **File S1**  Gene lists for the Figure 5A GO categories. For each GO category those genes are listed with significant correlation to the kinetochore gene for that file. The genes in each GO category are organized as 21 Excel files, one for each kinetochore gene. Each of these gene files includes the 29 GO categories from Figure 5A in the order presented there. The GO categories that appear as red blocks in Figure 5A appear in red text in the Excel files. The GO categories that appear as blue blocks in Figure 5A appear in blue text in the Excel files.(XLSX)  Click here for additional data file

Genes (182): PRC1, IL12A, GATAD2A, PRKCZ, CDK2AP1, RIPK1, TRNT1, MSH3, TUBG1, STK16, MAP3K5, EYA2, EDN2, MRPS11, PURA, MPG, DNM2, FSCN2, ATM, CUL3, EIF2A, BTG2, TMEM70, CENPE, EGFL6, ACVR1, GLRX2, RAD54B, NSD3, PCNA, ATG9A, HOOK3, ARID1B, APC, SHROOM3, AIFM1, MUL1, ERCC1, PRDX5, EYA3, CLP1, POLA1, HDAC4, INTS6, H2AC14, BMPR2, CARM1, FANCC, AGO4, CCND2, REV1, CCNE2, CDK5R1, E2F1, F7, TERF1, PBK, SH2D3C, KATNA1, GOPC, LIG3, HNRNPUL1, MAP3K6, EDNRB, CSDC2, H2BC9, CPAP, ATG4C, ARL8B, KNL1, BRCA2, LATS1, MTIF3, H1-5, PAFAH1B1, CDH13, SPMAP2, SRSF4, KIFAP3, CEP135, ZFP36, H2BC3, TRIM4, LPXN, RPA2, NUP98, AKAP8, XRN2, H1-3, RSF1, FAS, SRSF10, TRIOBP, RBMY1B, RRM1, BRCA1, INO80, RNH1, RBM3, ATG16L1, CDC25B, MPHOSPH6, DSTN, SMG1, TRMU, RAB8A, SMARCC1, MYL2, GSK3A, SAMM50, CENPH, COX11, PTK2B, PIK3R1, RNGTT, DTYMK, TNFRSF19, THRA, NPAT, DOCK7, MAP3K11, KPNA3, CIT, SNRPB2, DECR1, THAP1, MAP3K2, ORC2, TAF12, WFS1, GPX3, SDCBP, H2AC4, NHEJ1, HJURP, L3MBTL2, ATXN1, EIF2B3, FBXO31, RNF20, CALY, GTSE1, ATP7A, ERCC4, TBX3, IL1RAP, MYSM1, TUBGCP5, PARD6B, CRNKL1, VCX, UIMC1, H2AC7, MCM5, CDK13, PDS5B, ITGA6, MTRF1, NDC1, HMGN2, SNRPB, NCBP1, CDKN1A, CLEC7A, NDE1, MAU2, MCM3, XRCC5, NOP56, H2BC14, PRKCG, SH2D3A, MRPS26, CLASP1, ENPP1, FKBP1A, AKT1, DNMT3B, PSRC1, H4C1, USF2, TNKS
Column: pone.0025991.s001.xlsx-CENPB-Unnamed_1

Genes (621): CETN3, SNRPD1, ARHGEF6, REV1, SH3BP4, MCM6, TRA2B, TTF1, KNL1, TOP2A, HDAC3, SMARCE1, PPIG, TSEN54, CTNNA1, KRT7, TRIM16, BCAR1, ING5, CXCR2, ATRIP, CNTRL, FBXO5, RAD51AP1, PIWIL4, OSGIN2, SRSF9, ZNF346, CDC25A, MAZ, SRSF5, USP39, BLM, MUTYH, HIRIP3, LSM6, KAT8, RPL11, LATS1, VAMP3, BPTF, EYA3, EPC1, HNRNPH3, HNRNPF, POLE2, HINFP, UPF3A, RANBP9, SMC1A, PDS5B, BRCA2, TLK2, SETMAR, FOXN3, GRSF1, SKA2, DNMT1, JMY, MAD2L1, KAT5, EIF2B1, LIG4, RBM15B, TUBGCP3, FGD3, SF3B3, ZRANB2, GTSE1, IL2RB, CUL4A, PRMT7, BRPF1, PXN, DHX16, DHX15, WAS, NCAPH, GMNN, FGD1, EVL, CUL5, XRCC2, GLI2, BUB1, GNL1, LAMC1, PIH1D1, DFFB, MTIF3, TRIM4, HNRNPUL1, NT5E, UPF1, RBM5, SIRT1, EGFR, POLE3, SYNPO, NAE1, H1-10, NUP205, TRA2A, KAT6B, RBPMS, BCAS2, INTS9, EEF1E1, BUB1B, SRSF10, SUPT4H1, TYMS, EXOSC9, CAV1, RAD23A, HNRNPD, TUBGCP6, RBM38, TFAM, H2AC7, PRP4K, HSPA2, ATG4C, TPM1, XAB2, DKC1, CDKN2D, POLD1, TLN2, SFSWAP, RNF8, PPP2R3B, PPIH, ARID1A, KHDRBS1, HDAC4, BARD1, TAF5L, BAZ1B, STK11, SMN1, SRC, NOP14, ATG5, KIF11, UBE2E1, INTS2, SUPV3L1, ENG, MINK1, GSK3A, SMARCC2, RAD17, IL12A, H2AC4, DTYMK, NCAPD3, CD3E, STAT5B, CD3G, CCDC88C, GCH1, TTLL3, TAF6L, TENT4A, KAT6A, PRKRA, NDUFAF1, PPP5C, LIG1, CEP72, LSM4, XRCC3, RHOQ, NAP1L4, TP73, SF1, CDC7, PARP1, CDK6, YEATS4, CHAF1A, AHR, PCF11, CPSF6, ATXN3, NOD1, MAP3K4, INHBA, NIPBL, MAU2, MLF1, S100A11, ALB, DMC1, EIF3A, PFDN6, TTK, CENPE, RAB8A, RBPJ, TSN, HMGB2, NDC1, RPS27L, RPS6, DGCR8, TSPAN4, GTF2H4, ANAPC10, EXOSC5, MSH3, ADD1, MCM7, NCAPD2, POLG2, OPHN1, MAPK8, PCM1, RHOA, MYC, MAD2L2, RNH1, ZFP36L1, RBMS1, CHEK2, KATNB1, IL4, NEK6, POLD4, SRSF1, POLD3, FYRD1, H1-4, CNOT12, ERCC5, ADSL, CDCA8, H2AX, TARDBP, CRYAB, WASL, FSCN2, ACTN1, PPP1R15A, RRP9, CDT1, CDC45, RRM2, EDA2R, SKP2, RIPK1, MIS12, LSM5, RPS13, SNRPA1, GRB2, RPL14, SPOP, RAG1, MCM3AP, CDK13, CSDC2, CPSF3, DOCK2, PRDX5, ACTN3, CDC23, CTCF, TOPBP1, HDAC6, RFC1, RBM6, ZWINT, COX18, FOXC1, TERF2IP, PBRM1, ILF3, CCNT1, AUH, ATP23, MEN1, LSM3, RAD21, WDR33, SUV39H2, NPAT, RNPS1, ACVR1, FOXC2, TENT2, KIFC1, KIF22, PKMYT1, GEMIN5, CAT, AGO4, WRNIP1, RECQL4, ACD, CCNA2, RNGTT, CEP76, CEBPG, UNG, PMF1, FGD4, ORC3, SERBP1, PMS1, CDC25C, SASS6, KMT2E, MACROH2A1, CENPV, KNTC1, INO80, SOCS1, U2AF1, STMN1, CDKN2B, SPHK1, USP1, CPAP, LIG3, ARID1B, RPS24, ATXN7L3, SRSF7, SF3A2, RAD54L, UXT, MSH2, UPF2, CCND3, AMBP, ERCC3, RB1, SNRNP40, DYRK2, MPHOSPH9, FANCC, BCCIP, SATB1, SMARCB1, RNASEH2A, ORC2, DGKZ, SIK1, NONO, AGRN, FLNA, H2AC20, RPL5, HNRNPDL, HSPA1A, SFPQ, STOM, DDX17, CIDEB, ATG10, NCBP1, TRIM27, H2BC13, SLBP, ING3, EP400, AKAP8, CBX3, H2BC9, RFC4, ERCC8, TADA2A, SMNDC1, SNRPF, BRIP1, INTS7, NOL8, MSH5, NUP133, NEK2, AIF1, KLHDC3, NSD3, POLA2, NUAK2, EIF2B5, NUSAP1, KAT7, NUF2, RCC1, CUL3, AP2S1, RPAIN, SEH1L, HERC5, LSM2, H4C1, DUT, APC2, NUFIP1, MRPS26, FMOD, CLASP2, EHMT1, CDC42, SRRM1, NCAPG, KATNA1, SMC2, WRN, PHLDA3, CKS2, RPS17, TRMU, UPF3B, DSTN, GFI1, NASP, NDUFS4, CEP135, EDN2, MCM5, SAFB, NCOA6, SNRPG, SF3B1, SNRPE, TERT, HAT1, H2AC14, FBXO4, H1-2, RPA2, KIF2C, BUB3, CCNE2, NOP56, RFC5, TLK1, PTMS, ITGB2, DDX20, PRPF3, TGFB2, ERI1, SNRNP70, OS9, REPIN1, SRPK1, ELP1, SNRPB, SSB, MADD, RAN, PCNT, RAD9A, RAD51C, PSMG2, GJC1, TCF3, RRM1, DIS3, TERF2, RBM3, WDR6, RASSF1, TSEN2, TUBE1, ORC1, SKAP2, RBBP4, PTBP1, RBM14, GPAA1, CSTF1, FANCA, H2AC6, P2RX7, PRIM1, PUS1, PRKCZ, RHOB, MPHOSPH8, DDB1, TJP1, CAPN10, XRCC5, DMAP1, SNRNP200, TTF2, RNF19A, TAF1, SMAD7, DDX39A, TUBGCP4, CDK5RAP3, UBE2N, CYFIP1, CCND1, PHIP, HELLS, DSCC1, CENPH, DNA2, SLC7A6, FOXO4, RFC3, UHRF2, DARS1, MAP4K1, NPM1, PFN2, PCNA, EXOSC7, POLE, APPL1, RBBP8, AFAP1L2, RPS15, CREB3, NOD2, PKN1, CDK11B, CCNT2, PPP6C, SPAST, KIF15, RAD18, ANAPC5, RBMS2, UIMC1, DBF4, CAPZA1, INTS12, SMC3, SRSF11, PILRB, POT1, ADAM17, INTS6, ABRAXAS1, HMOX1, ANAPC4, POLQ, POLA1, PNRC2, MCM4, HMGN2, USF1, BMPR2, NACC2, TIMELESS, MDM4, ACIN1, MCM2, CHEK1, MRE11, AP3S1, TRNT1, RPS19, HMGA1, PRIM2, ZNF675, SMARCAD1, CLPB, RAC1, HCFC1, TRIM6, NOLC1, CORO1A, OBSL1, EYA1, SMARCC1, ORC4, SUPT16H, MPHOSPH6, SET, USP21, VCL, RNF168, CDC40, TRPV4, ASF1A, CARD9, SYNCRIP, INTS10, CDKN1A, MAPK8IP1, FANCG, SCAF11, SHC1, TDG, CDCA5, SRSF6, TDP1, TRRAP, MTRF1, DDX11, ALDH5A1, SRSF4, DDX23, RAD51, PRPF18, SMAD3, RAD51D, NDC80, MCM3, BAIAP2, MTA2, FEN1, PTPRC, HMGB1, CWC15, CHRNA3, SRSF2, SMARCA5, ZW10, TADA1, GADD45A
Column: pone.0025991.s001.xlsx-CENPC-Unnamed_1

Genes (365): PBK, BUB1, SRSF10, PAFAH1B1, DDX20, ERCC3, KATNA1, RAD18, TARDBP, SKP2, FGD4, DICER1, CDC42, BAZ2A, MGMT, LSM6, CDK13, TRA2B, RNF20, BUB3, TRIOBP, SRSF4, RAD21, THY1, CENPF, ZNHIT6, PAPOLA, UHMK1, KAT7, PLK1, TTK, ETS1, RBPJ, KIFC1, POLE2, TMX1, PDS5B, MACROH2A1, FANCC, POLD4, BUB1B, TAF1, APTX, TYMP, LATS1, BCAS2, UBE2V2, ATG16L1, PCNT, IL7R, POLQ, ARF6, WASF1, MAP3K2, PIF1, ARID1A, HINFP, NCOA6, RACGAP1, LLGL1, RBM15B, UBE2A, TYMS, CEP76, MAP3K4, UIMC1, BRCA2, CDC27, CDC20, MAD2L2, HNRNPUL1, SMARCA5, CALY, KIF2C, STK11, PPP2R3B, DBF4, RRP9, RBM3, UPF3B, PBRM1, DTYMK, AURKA, UBE2C, ANAPC4, UPF1, PRPF4, CDKN3, ENPP1, PRPF3, SMC4, ISG20, HMGB2, DLGAP5, DYNC1H1, SMC2, SIRT1, KMT2A, NAPG, BCCIP, SUPT16H, HMGN2, AASS, AKT1, NF2, SIK1, BRPF1, SNRNP40, BARD1, KNL1, SEH1L, EXOSC9, RPA1, ZW10, PPP6C, SART1, ACIN1, DHX16, ERN1, POT1, USP22, TAF2, ERI1, MAPRE1, QPRT, POLA1, NUF2, ATG4C, CDC23, THAP1, TADA3, WDR6, RNF8, PPP2CA, LSM5, CDKN2C, NACC1, NUAK2, SUN2, ZNF346, KAT6B, KPNA1, NIPBL, CUL4B, MAP2K4, RAD17, RP9, RAD23A, H2BC3, ORC3, RABGAP1, WRNIP1, CDKN2D, SMC3, NDEL1, TOPORS, KPNA2, CCNB1, SKA2, SAFB, CDC25B, E2F1, PIN1, RRM1, PRKCG, SMARCAD1, MBIP, RASSF1, SOCS1, USP39, TAF6, TDP1, NCAPG, SMNDC1, ANAPC10, RPA2, RRM2, RASA1, HDAC8, ABI2, IFNG, XRCC3, RHOB, NCAPH, HNRNPD, NONO, ADARB1, ARHGEF6, ALB, ADD1, CETN3, INTS12, BCL10, DERL3, PRIM2, CREB3, SNRPD1, SRRM1, SMG6, KIF11, TUBG1, HNRNPDL, KIF23, FOXN3, KPNA3, HJURP, MAD2L1, CTCF, H2AX, CPAP, H1-2, RAB8A, TPX2, H2AC6, AFAP1L2, INCENP, SPMAP2, NCAPD2, HSP90AA1, ATXN7L3, RBM6, PHIP, RHOA, RBM5, MNAT1, NSUN2, ELP1, VDR, SOX21, FANCA, TINF2, VCP, TNFSF13, RBBP8, MAP7, ANLN, TLN1, UHRF2, SYK, RAD54B, AP3S1, RNASEH2A, PDGFRA, CIT, ARAP1, PRDX5, BRD8, CDCA8, PIM2, ATG5, KIF22, HPRT1, VAMP3, CUL3, DHX15, SMUG1, RFC1, CEP135, H2AC4, PURA, ZBTB17, ERCC8, BMP7, NIBAN1, EXOSC3, TLK2, TPPP, PTK2B, TTF2, RPS15A, CAV1, ILF3, CDC7, CCNE2, TRPV4, PRKCZ, MARK4, GRSF1, ATRIP, POLE3, MAPK9, RAD51AP1, EIF4G2, CYBA, STMN1, U2AF1, CKAP5, NDC80, CHD8, RTN4RL2, FGD5, PSRC1, CCNA2, GSK3A, XPC, ENY2, USP1, BTG2, CENPE, CELF1, DCTN3, TOP2A, SFPQ, CDCA5, BCL6, FOXM1, SETD7, CDK11B, HDAC3, FANCG, RIPK1, CKS2, CCND2, IL2RB, PTBP1, SESN1, H4C1, CDC40, IRS1, CSDC2, ACVRL1, MDM2, BBS4, PCBP1, VANGL2, PRC1, HMGB1, SPAG5, CAPZA1, NEK2, NUP133, KIF15, TENT4A, OGG1, CD28, NOP14, NUSAP1, BCAT1, CLEC7A, HUWE1, CLN3, BIRC5, PHLDA3, BNIP3, NCBP1, SLBP, PICK1, ZNF675, HIPK2, USP16, PTPRK, GTSE1, GOPC, CDC25C, RPL5, ZWINT, FBXO5, CCM2, EDA2R, RNGTT, SYNCRIP, APPL1, SH2D3A, SASS6, DNMT1
Column: pone.0025991.s001.xlsx-CENPE-Unnamed_1

Genes (221): CCND2, IFI16, SPAG5, PARP1, PTK2B, ZFP36, SRPK2, SORBS1, CKLF, ATP5IF1, RPS6KA5, DUSP10, GRB10, PRKCG, RHOQ, PRC1, ERCC1, CENPE, E2F1, HUWE1, CKS2, SH3BP4, TPD52L1, ARL8A, BIRC5, DLGAP5, TNFRSF19, P2RX7, PBRM1, TYMS, FANCC, CD74, TRIAP1, MCM7, KRT7, SRSF6, TSEN54, BICD1, SETX, SDCBP, INCENP, GSN, KRT19, NDUFS4, FOS, TENT4A, AMOT, TSPAN4, RSRC1, BABAM2, MUC20, HNF4A, MAP7, ZC3H3, DUT, UXT, HJURP, OCLN, USH1C, HUS1, NEK3, CDC42, JAG2, GAS1, PBK, FLNA, BUB1B, PSEN1, PCSK9, EDNRB, EXO1, KIFC1, SRSF4, PYM1, CEP63, IFT172, CX3CL1, AASS, INTS7, CAV1, CDT1, MDFIC, CDC42EP2, MEN1, PRPF3, KPNA2, PABPC1, MTERF1, SEPTIN7, CYBA, AXIN1, RAB3IP, GJD3, VMA21, SFN, TOP3A, CXCL3, NT5M, RPS26, CSNK1D, TRA2B, SNCA, TOP2A, ETS1, MPHOSPH9, ACVRL1, TNXB, PSRC1, BARD1, FKBP1A, SMC3, MAD2L2, ESRP1, GAS7, REC8, XRCC5, RNF20, DTYMK, SHROOM1, SNRNP70, NCAPD2, CIT, MALT1, TTF2, ATG9B, AGO4, TPPP, APBB1, CHAF1A, ACHE, ENPP1, DGAT1, PRKRA, BCL6, DOCK7, GADD45G, PMF1, NCAPH, CDKN2D, LYST, TOPORS, RRM2, TARDBP, VIL1, NUSAP1, PRDX5, NSD1, SH2D3A, CHMP1A, POT1, CPSF1, HIPK2, RBM3, STMN1, VDR, ATRX, AREG, NF2, LSM8, USP22, UBE2C, AKR1C1, BAZ2A, HDAC6, KIF15, ACTC1, SOX1, NDE1, POLA1, SMC4, WIPF1, PABPC4, NONO, NCK2, INTS8, ABI2, BBS5, SOAT1, RBM5, RINT1, AIDA, RIDA, KIF11, CENPF, KHDRBS1, CDC42EP5, FGD1, TPR, BNIP3, KNL1, NUF2, CCDC88A, RECQL, HDAC8, SMC2, INTS5, DCTN3, RB1, UHMK1, IL1RAP, AURKA, ESRP2, KIF2C, CEP250, TAF1, PPP4C, NCAPG, ESPL1, CNTRL, MID1, SUN2, PRKCZ, CTCFL, HMGN2, ZNF655, SYCP1, SFPQ, GTSE1, KIF23, NEK2, HSP90AA1
Column: pone.0025991.s001.xlsx-CENPF-Unnamed_1

Genes (472): TENT2, DSCC1, TAF5L, UBE2B, RPA2, ANAPC4, MPHOSPH9, HNRNPUL1, SETMAR, PNRC2, INTS6, QTRT2, MAGI1, PROX1, NIPBL, ZRANB2, EXOSC3, AGRN, H1-3, SMARCAD1, MAP4K5, HPRT1, TFAM, NAE1, UNG, CRNKL1, BNIP3, CDC23, BCCIP, REPIN1, UIMC1, SET, TBX3, THRA, RBBP4, DGCR8, GNL1, U2AF1, KIF15, UBE2A, KIZ, OBSL1, SKP2, COX15, CSDC2, CCND3, BPTF, HDAC3, PPM1G, TJP1, CSTF1, MTRF1, ATG10, HDAC6, NUSAP1, DNA2, PBK, MACROH2A1, ERI1, EHMT1, LSM5, NASP, USP1, POLE2, UXT, H2AC6, ORC2, JADE2, TADA2A, TXNL4A, MCM7, NCAPG, MAP3K9, FANCC, KIFAP3, ANAPC10, URM1, CBX2, TADA1, SRRM1, PDGFC, PDS5B, HMGB2, HMGB1, PTPN1, RBMY1B, YEATS4, PIH1D1, SPAST, PRMT7, CCND1, XRCC4, H2BC9, SPMAP2, SOAT1, HAT1, SATB1, NHP2, CDK5RAP1, CAPN10, TLK2, JMY, H2AX, CCNA2, IL4, LSM6, LSM4, SMARCC2, HERC5, IL12A, NDUFS7, TERF2, CPA4, VIL1, CPAP, SMC2, RAB8A, RAD51, UBE2N, POLE, CDC25C, RBBP8, ACVRL1, CDC25A, CKLF, RUVBL1, RBM15B, H1-5, INTS9, EGFL6, AGO1, DGKZ, ELP1, BRCC3, MAU2, CSTF2, DHX15, PPP6C, RFC5, TRIP6, H2AC20, KATNB1, GCH1, MTIF3, GSK3A, NT5E, HINFP, SF3B3, APTX, TAF7, H1-2, ATXN7L3, MCM2, SASS6, TOPBP1, RPS15, ACTL6A, LAMC1, PEX5, SMC3, FOXO4, H4C1, INO80, BRCA1, PPP2CA, USP16, PPIG, PPP2R3B, RAD17, RPA3, NUFIP1, PRMT6, CETN3, PPIH, SNRPF, SMC1A, USP21, PMS1, RFC3, AUH, POLA2, EDN2, SSB, WDR55, ASF1A, RAD51D, CDC45, NUAK2, FBXO5, H2AC4, ADRB2, PIK3R1, MRPS26, KATNA1, RHOQ, ZNF655, EXOSC2, RNASEH2A, BAIAP2, OPHN1, RNPS1, KRT7, DDX23, LEO1, EIF2A, HMGN2, ADAT1, PDGFA, PARD3, TRNT1, MAD2L1, KIF11, MCM4, MADD, SMAD3, SMARCA5, PCNA, HELLS, INTS7, SUPV3L1, UPF3B, EXOSC5, NDUFAF1, PBRM1, RFC1, FANCG, TRIM21, RAD21, USP39, CHAF1B, DKC1, PUS1, H1-4, RRM1, TAF6L, HEXIM2, TNKS, SRSF9, HNRNPD, VCL, INTS10, EPC1, NDC1, CDCA5, SMARCB1, EXO1, BUB3, CHEK1, UPK1A, CDKN2B, EYA2, NHERF1, PPP4C, DIS3, TSEN54, TAF9, TTF2, MAP4K3, TRIM27, COX18, L3MBTL2, NEDD9, CDK7, PRDX5, RBMS2, SNRPG, CARM1, PXN, BARD1, WDR12, SETX, NOTCH2, USH1C, NDUFS4, MAP2K6, AXIN1, ZNF346, NOLC1, KNTC1, SPAG5, PRPF4, E2F1, AIFM1, GRB10, PEX13, H2BC13, CEP135, NOP14, FBXO31, GRB2, MBIP, MPHOSPH8, LIG1, MPHOSPH10, MCM3, ZW10, TOPORS, MDFI, USF1, EGFR, FLNA, WRN, PDGFB, ZWILCH, SREBF1, DDX39A, KAT8, ERCC5, NEK2, MSH2, DDIT3, ATP23, TLK1, SNRPA1, AGGF1, RFC4, IGF2, HELB, AFAP1L2, SRSF1, TIMELESS, CHEK2, CENPH, H1-10, RAD23A, SH2B2, CPSF3, ACTN1, CDC42EP2, TRMU, HIRIP3, GPX3, SPOP, ACTC1, APC, HNRNPDL, EXOSC9, FGD5, MAPK8IP1, LIG3, PRIM2, PHLDA3, MICA, MIS12, TSPAN4, KLHDC3, RBMS1, BLM, MSH3, ERCC8, TRPV4, RNF19A, CNTRL, KIF22, TCF3, H2AC14, SLBP, CTCF, HCFC1, BRCA2, NOL8, PRIM1, MPHOSPH6, EIF2B1, EDN1, CRYAB, CENPV, CUL3, DYNC1H1, TAF1, CCNB1, PTBP1, RNF40, SYK, DFFB, TP73, NCBP1, TLN2, CALY, DHX8, SUPT4H1, HNRNPF, HNRNPC, NEK6, MOCS3, NUP133, INTS12, GRSF1, SNRNP200, FSCN2, HMGA2, CCNT1, DHX38, H2AC7, SRPK1, FGD3, TGFB2, ZFP36L1, PLK1, DDX54, ARID1A, MUTYH, MID1IP1, ZWINT, MTA2, MCM3AP, NACC2, TDG, RB1, RNF168, FEN1, SRSF10, RPA1, CORO1A, TRIM35, RAD1, JADE3, NAA10, TTF1, POT1, TIPIN, POLQ, SYNPO, RAD51C, ACD, ING4, SNRNP40, TERF2IP, ING3, RRM2, MCM5, POLE3, CDT1, MAZ, THBS1, CDK5RAP3, CDC6, GEMIN8, TCF7L1, RPS27A, LATS2, STRN3, BMPR2, SAA1, XRCC2, SNRPD1, MCM6, MYC, HDAC4, ATP7A, DUT, TRIM6, KAT5, TPM1, INTS2, ORC1, HNF4A, FBXO4, CDKN1A, ATG4C, POLA1, GLI2, NUP205, NCAPD3, RAN, SNRPN, BRPF1, SRSF2, POLD3, CITED2, RNF20, SRSF7
Column: pone.0025991.s001.xlsx-CENPH-Unnamed_1

Genes (357): CXCR2, ERCC2, CLIP1, RPS7, CPA4, RIPK1, NUF2, BLM, ESRP2, CLEC7A, MCM6, RPS27A, NHERF1, FBXO5, INTS9, EIF2A, SMC2, SYK, NOLC1, ETS1, CLP1, PTEN, SNRPA1, CREB3, ENPP1, UHMK1, IRS1, HSPA1A, TAOK3, WDR12, DIS3, APPL1, MUTYH, WASL, PLEK, NDUFS7, CUL2, MDFI, CSNK1D, TGFB2, ARL6, NT5E, ATRX, NOP14, HHEX, TPX2, ACVRL1, NDEL1, DLGAP5, DCTN3, H2BC17, BAZ2A, BCS1L, PPAN, PIN1, CENPF, CUL1, CDKN3, GFI1, SURF1, FGD3, RPS17, TPD52L1, CCNT1, ATXN1, BTG2, EGFR, SESN1, ESRP1, PRC1, NACC1, DAG1, NDC80, RAD9A, RAD54B, YEATS4, SOAT1, DMAP1, AIF1, ANLN, PRKCZ, NIBAN1, GJC1, RAD18, CCM2, CDT1, TAF6, CYBA, PTMS, BICD1, MAD2L2, CHEK2, RNF40, PCBP1, ACVR1B, NEK6, TENT4A, SF3A1, CKS1B, ZNHIT6, H2AC7, GTSE1, PFDN1, ABI2, CPSF3, ADIPOR2, LIMA1, PES1, HNF4A, MAPRE1, PYM1, KHDRBS1, MUC20, CAV2, DDX23, MLF1, THY1, NEDD4, PDCD4, ANAPC5, HJURP, PIWIL4, NUSAP1, FOXO4, ZFP36L1, MAP3K2, ATG12, BCL3, EHMT1, POLK, VMA21, NTHL1, GHR, GJA1, PICK1, RACGAP1, PRMT7, UBE2C, POLH, HOOK3, THBS1, KIF11, FOS, AZU1, METTL1, PDGFC, CDKN2D, PPP2R3B, NEFL, HDAC9, RRAGC, NFE2, BCL10, PCNA, LIG1, AIDA, RPL35A, TRAF1, DOCK7, VCP, ARAP1, TLN1, CDC27, DDIT3, BMPR2, ZFP36, MCM4, CKS2, TPM1, CDC25C, SMG6, TRIAP1, SH3BP4, NONO, MPHOSPH6, CENPE, FOXM1, RHOA, RPS28, NFS1, CCNB1, H2BC21, ACTN1, CDC20, RBM3, AURKA, EIF2B5, SMG7, TIPIN, PPP1R15A, MAP4K2, ZNF675, KPNA2, SRSF9, BRPF3, MARK4, SREBF1, H2BC13, BUB1, MCM2, ADARB1, HUWE1, ARL8A, PA2G4, IL7R, DCTN1, DHX15, HDAC6, MDFIC, KIF2C, KIFC1, CCDC88C, CETN2, FANCC, CKAP5, TJP1, MALT1, PSRC1, TPPP, INTS5, ATF4, SATB1, MID1, RASA1, FOXN3, SMAD7, ISG20, LEO1, NCAPG, TDG, FASTKD4, ELOB, SKA2, PEX5, MAP7, MCM5, NF2, PFN2, PTK2B, BBS4, IGF1, WAS, MDM2, DNM3, KNL1, MYC, CARD9, TARBP2, DYNC1H1, NEIL1, IFNG, PAFAH1B1, CRKL, PUS1, CDKN2C, PTPRC, KIF23, RAC1, APBB2, CDH13, SH2D3A, CCND2, TTK, OGG1, JMJD6, UPF3B, AEN, CAT, CORO1A, FGD1, SMC4, LATS2, TSPAN4, ABL1, PRIM1, OXA1L, KRT19, CSNK1E, EIF2B1, HDAC8, SORBS3, VAMP3, MTRF1, UBE2A, NPM2, HNRNPF, PCNT, TOP2A, FLNA, PDGFRA, ACTN3, MAPK9, BTG3, TSEN2, CDC45, IRAK1, MRPS9, NBN, FGD4, FSCN1, VDR, TAF1, OBSL1, SYNPO, MRPS35, FGD5, EXOSC7, HSP90AA1, TRIB1, CDK10, JADE1, APBB1, BCL6, SEPTIN7, CLN3, VCL, CDC25B, RPS3, PCSK9, KAT8, PPP4C, SIRT1, DDX54, OPHN1, MAPK8IP1, USP1, RFC5, ATP5IF1, CDCA8, MAP1LC3A, HPRT1, NDUFAF1, BIRC5, MICA, NCAPD2, CTNNA1, DERL2, APOM, BNIP3, TIMELESS, KMT2A, BCAR1, RBMS1, LAMC1, INTS4, PBK, SHC1, CUL4B, MPHOSPH10, RPS15A, EDN1, RNF8, DMWD, CAV1, HDAC10, HIPK2, NOTCH2
Column: pone.0025991.s001.xlsx-CENPI-Unnamed_1

Genes (324): SMC2, SF1, TREX1, BRCA1, RHOA, CCND1, ERBIN, REV3L, TUBGCP6, RAD54L, RBM25, NUP98, PARP3, DDX11, TOPBP1, RRM1, NDUFS4, XRCC6, XRCC5, ACIN1, XRCC3, APC, RTEL1, ITGA6, KIF25, DIRAS3, SRSF4, CDC7, UVRAG, WDR33, EIF2B5, NCAPD3, HNRNPD, ANAPC11, DICER1, ITPR3, SH3BGR, DDX17, GSK3B, ERCC3, RECQL4, TRA2A, TGM3, LIG4, SRSF6, HOOK3, H2BC3, CLASP1, MOV10, KNTC1, ATR, RRM2, CYP24A1, LPXN, F7, SRSF7, QTRT1, TYMS, TTF2, RALA, ACVRL1, SF3B1, FSCN2, PRPF18, KAT5, WRN, ATRIP, PICALM, POLK, MYL2, CDK11B, NAP1L4, PEX14, AKT1, TARDBP, VCX, UBE2E1, CDC45, CNTRL, TRIM21, NOD1, BPTF, TRRAP, RPAIN, FAF1, RPRM, ERCC5, PILRB, PPP5C, PHIP, EML4, RPS15, PRDX1, PKMYT1, PIF1, CDK5RAP3, KIFC1, HNRNPH3, GJD3, SF3A2, HMGN2, BRD1, MSH3, PF4, UIMC1, AGO3, HMGB1, ILF3, PBRM1, CHD6, SDCBP, CCNT2, L3MBTL2, SP100, SNRNP70, SMC3, SIK1, CPAP, AP3S1, CBX3, NHEJ1, SMG1, FEN1, ERCC8, HIRIP3, DYNC1H1, NCBP1, RSRC1, BAZ1B, SAFB, RPL5, GTF2H1, TRAF2, MSH2, MYSM1, ARID1B, PRKRA, PHF5A, NCAPH, PIK3R1, RPL11, POLQ, INTS10, REV1, RAD17, CDK13, EGFL6, TRA2B, UBE2B, TRNT1, UPF3A, AUH, HELLS, AGO4, DNM2, GAB1, ZNF638, NCOA6, BLM, PRIM2, KHDRBS1, PMS1, POLD3, CSDC2, NUMA1, CHAF1B, TUBGCP3, ERI1, IFI16, NOL8, TCF7L2, CDK6, SFPQ, KIF22, H2AC14, RIPK1, RAD51AP1, PAK1, MAPK8IP1, RBM5, RFC4, CIT, PDS5B, MPHOSPH8, NCAPG, USP22, NDUFS5, PMF1, ATXN3, NAP1L2, RAD21, PCNT, UBE2C, SRPK2, CHAF1A, SMC4, POLE2, PCNA, UHRF2, RAD51D, L3MBTL1, MCM5, IL10, TENT2, CDC42, NCK2, U2AF1, BRD8, SPMAP2, SYNPO, SMNDC1, RIOK3, HDAC4, CDCA5, PCBP2, FANCC, RPS6KA5, H2AC6, KAT6A, XRN2, SOX21, POLE, TAP2, MIS12, RPS19, SETX, HDAC10, RNPS1, PCF11, SASS6, CALY, ENY2, NOP56, H2BC14, MSH5, DNMT1, LIG1, SMN1, KIF15, CUL3, APOM, H1-2, EPC1, RABGAP1, KNL1, SUN2, SMG6, GPS1, CCNE2, CDC16, FANCA, MAPK8IP3, INCENP, MACROH2A1, HAT1, NPM1, PURA, HJURP, SRSF11, CDKN2B, TLK1, CD27, SRSF10, STAT5B, BRCA2, H4C1, RBM14, TENT4A, HNRNPC, CEP135, RBMY1B, RNF168, CETN2, SETMAR, KCTD13, POLD4, MRE11, CDA, PRP4K, FGD3, MCM3, TAF6L, ATXN7, GAS1, MCM4, POLA2, UBE2V1, POLH, RBM6, ADRA1D, CEP72, KMT2A, H2BC13, FBXO5, PPIG, SNRNP200, CUL4A, MCM6, DHCR24, SRSF5, HNRNPDL, RPS13, MADD, GTSE1, RPS17, BRIP1, HERC5, MCM7, SMARCAD1, CREBBP, TRIOBP, FYRD1, ANAPC5, EIF3A, ING5, BARD1, POLG, PCM1, DSCC1, BNIP3, AXIN1, CHFR, H1-4, RAD51B
Column: pone.0025991.s001.xlsx-CENPK-Unnamed_1

Genes (215): ATP23, ANLN, CYBA, CAPZA2, NCBP1, KMT2E, CDC6, VMA21, PYM1, CCM2, CREB3, HACD3, RPL26, CENPV, MRPS9, INTS7, FGD4, SEPTIN7, ATG9B, ATG12, CPAP, TAF2, ATG4C, NUF2, ATRIP, DDX11, RP9, RPS3, ATG16L1, RNASEH2A, CDKN2C, NSUN2, CDC23, PCBP1, RACGAP1, NIBAN1, VCP, BUB1B, ELP1, RAD18, USP16, RAB8A, CUL2, DLGAP5, CXCL8, CALY, NDEL1, CDC27, POLH, ARAP1, ARHGEF6, CDKN2D, PUS1, TPX2, RAD23A, GTSE1, VAMP3, CALR, ASH1L, CUL4B, TRIM4, ACVR1B, ENPP1, BCL6, NCAPG, RINT1, HSPA1A, DYNC1H1, SOCS1, ATF6, FBXO5, MAP3K6, ZBTB17, HNF4A, DDX39A, NUP62, GRB10, LSM5, JMJD6, SUMO1, RPA2, NEFL, CENPF, SOX21, SIRT2, FLNA, PBK, DMAP1, CHAF1B, AGO3, CCNE2, ING3, AIDA, KIF15, ERI1, RRM2, PCNT, MAU2, PRKCG, POT1, SPAG5, DCTN3, CCT6B, TPPP, MUL1, NAA10, SMC4, KIF2C, CYP24A1, RBMY1B, BCL3, HDAC6, POLE3, RAD54B, DOCK7, UHMK1, BIRC5, ORC5, ZNF346, NACC1, TNXB, TMEM70, CETN2, VANGL2, DMWD, CAV1, BAZ1B, H2BC21, FGD1, CDCA8, SOAT2, BCL10, TARDBP, HIPK2, CENPE, CCNA1, CDT1, CDK13, PIN1, CDKN3, EREG, USF1, ABL1, IL7R, RTN4RL2, PARP1, KIFC1, TAF1, KIFAP3, LIG1, UHRF2, ATF4, HSP90AA1, PAIP1, UBE2A, SMC2, ATRX, ACVR1, AKAP8, USH1C, AKT1, ATG9A, OGG1, SIRT1, HPRT1, NDC80, SBDS, RPS27A, MAD2L2, SOD2, UPF3B, SMG5, TSPYL2, PRPF3, ATG5, MFN2, NF2, BTG2, HDAC8, KNL1, INTS12, MMS19, ZRANB2, BRPF1, TTK, H2BC17, HMGN2, PEX5, CAPZA1, BNIP3, RBMS2, MCM3AP, RIPK1, PRKCZ, RPS15A, PPP6C, RNF8, GATAD2A, GAS1, DBNL, AURKA, PSRC1, RAD52, KAT6B, RPS7, TRAF1, CCND2, AGO1, EIF2B3, PRC1, TENT4A, MAP3K13, NUSAP1, RRAGC, IRAK1
Column: pone.0025991.s001.xlsx-CENPL-Unnamed_1

Genes (361): SNRPD1, MSH2, POLD4, SOD2, MCM7, NDE1, RB1, QTRT1, CKLF, SAMM50, NUP205, BRCA1, DIRAS3, PFDN6, EEF1E1, LIG1, SRSF10, KIF22, NHP2, BCS1L, RBM15B, CDC6, RPS7, LSM8, CD3E, TNXB, BMPR2, MUTYH, NDUFS5, SF3B3, INCENP, FGD1, RBPJ, DKC1, HNRNPUL1, ING4, EIF3A, HCFC1, FAS, TARDBP, SMN1, RPL11, CD28, TADA2A, SNRPG, RSRC1, PRMT7, RFC3, NTHL1, SPMAP2, H2AC7, INHBA, CHFR, H2AC4, CIT, CDC42EP2, APC, POLD1, SERBP1, MAP2K4, TERF2IP, SNRPB, CDKN1A, MAP1LC3A, LSM7, GEMIN6, TRA2B, LATS2, SBDS, POLQ, DDX17, PKMYT1, PXN, ADSL, KHSRP, DDX11, RAD51, XRCC5, POLE2, SUPT16H, ZFP36L1, NHEJ1, CDT1, CDC45, AKAP8, VCL, CDK5RAP3, PHF5A, TRIM27, SLBP, RPS28, DHX15, NCAPD3, TRMU, FGD3, SF3A2, SRSF1, HMGB1, DDX39A, CEP135, MCM6, RNPS1, RFC4, AIF1, RPS15A, DERL3, IGFBP4, SYNPO, RNF168, PTMS, MCM3, ANAPC5, RAC1, ANAPC4, PSEN1, BRD1, MAPK8IP1, UPF1, ING5, CALY, PTBP1, DUT, H2BC13, DDB1, RRP9, HSPA1A, GFI1, TTF2, UBE2B, HDAC4, GJA1, PRP4K, DFFB, EIF2B5, NACC2, CAPN10, NOLC1, KAT8, DDX1, HIP1, ORC1, BARD1, H1-2, BCL10, MSH5, TPM1, KAT5, RTN4RL1, AASS, PRDX1, CLU, FSCN1, NCK2, TRIP6, KLHDC3, MAZ, AGRN, NDUFS7, CARM1, RHOB, FANCC, RPA2, HSPD1, FGD6, PICK1, XRCC4, CPSF3, LSM4, CDK5RAP1, TGFB3, SIRT2, WRNIP1, LAMC1, MACROH2A1, BCCIP, RAB8A, BTG3, CDC42EP1, H4C1, CCNA2, BLM, RUNX3, TRNT1, PSMG1, PIH1D1, RAD54L, NCAPD2, USP39, ARL6, ILF3, QTRT2, ING3, CSTF2, NONO, PCBP1, FKBP1A, SMAD3, CETN2, NOP58, ANLN, CENPH, BRCA2, RPS3, HMGB2, WDR12, SSB, CTCF, CORO1A, FOXO4, MPHOSPH8, EXOSC2, CSNK1E, SRSF7, RBBP4, TYMS, RPS6KA5, POLA1, CHAF1A, HELLS, URM1, HDAC10, PDGFC, NASP, TIPIN, RPS27A, PBRM1, LPXN, AUH, EXOSC5, SNRPD3, WAS, FEN1, GAS7, PPAN, SRSF4, KNTC1, SNRPB2, H1-4, ATF4, XRCC6, TUBGCP6, WIPF1, SERTAD1, HERC5, HNRNPD, NOP14, SNRPA1, PRIM2, RAG1, SMARCA5, CDC25A, EGFR, SNRPD2, ABL1, TERT, TOMM22, LIG3, TOPBP1, SMC2, PRLR, DSCC1, SMC3, CCL2, RRM2, RRAGC, HIRIP3, SNRNP200, MAP4K1, NUAK2, SRSF6, GMNN, CNTRL, TSN, TJP1, PDGFA, CD3G, RPL35A, LONP1, CXCL3, CPAP, H2BC21, SMC1A, USP1, FANCG, UNG, USF2, CNOT12, PPM1G, ATG4C, MCM2, BCL3, RAD51AP1, SRRM1, COX18, EYA3, MCM4, POLA2, L3MBTL2, POLE, RBBP8, STMN1, EXOSC7, NCAPG, MRPS26, CDKN2B, NCAPH, SMARCB1, CHAF1B, RAD23A, EXOSC9, H2AC14, CD74, PRIM1, DNM2, RNASEH2A, SIK1, APPL1, ACTL6A, GRSF1, EIF2B1, CDC42EP4, DCTN2, PCNA, OS9, H2AC6, KATNB1, FOXL2, POLG, NOP56, DNMT1, KIF15, JMY, REPIN1, KRT7, MAD2L1, ACD, SHC1, RSF1, PFN2, MCM5, NCBP1, CEP63, HNRNPDL, ADAT1, SPAST, RFC5, E2F1, SMARCAD1, MAP3K12, IL12A, LSM2, DTYMK, SRSF2, TRIM6, FGD5, DDIT3, ANAPC10, ACTC1, GNL1, DLG4, UIMC1
Column: pone.0025991.s001.xlsx-CENPM-Unnamed_1

Genes (254): ACVRL1, NCOA6, APPL1, MUL1, SRSF10, RPS14, AURKA, SH3BGR, FBXO31, CTCFL, DERL2, TRIOBP, RAD18, PRPF3, CENPH, XRCC3, KIF11, KAT5, HNRNPUL1, INO80, BAZ2A, TRMU, DGKZ, H4C1, BAZ1B, DERL3, TAF6, ENPP1, ATG9B, TNKS, SPMAP2, HHEX, RNASEH2A, PSRC1, RAD54B, KATNA1, ADAT1, MCM3, ABI2, SPAG5, KNTC1, XRCC4, FBXO4, NCBP1, FANCC, BCAR1, RIPK1, CUL4B, MAP2K4, ORC5, CHMP1A, CDCA5, PDS5B, UBE2C, PARP4, UPF3B, PLK1, OPA1, TP53, BRCA2, POT1, NDEL1, FADS1, SSB, CCNE2, PFKL, ATG16L1, QPRT, MPHOSPH6, ATG9A, FOXM1, AKT1, PURA, CRNKL1, USP16, KIF2C, FMN2, TENT4A, CDKN2D, CDC25C, TLK2, TPX2, CENPF, BRCA1, CSDC2, RPS7, E2F1, BARD1, ATF6, RBBP8, TOP2A, RAB8A, WFS1, H2AC20, SETD7, RRM2, TDG, ARF6, BTG2, CDK2AP1, BRPF1, RB1, MAP3K2, RABGAP1, HAT1, MGMT, VANGL2, KIFAP3, CTCF, CDC23, MAPT, MIS12, UBE2A, XRN2, CPAP, BICD1, RBPJ, SUN2, CCND2, H2AX, THY1, MAU2, PRDX5, CCT6B, MAEA, CALY, IMP4, TERF2IP, UHMK1, HMGN2, KITLG, TADA3, AGGF1, RPA3, CENPE, SH2D3C, TOP3A, CDKN3, TAF9, NEK2, KNL1, SNRPB2, TRIM4, PTPRK, CDCA8, RNF20, RASA1, ADD2, IRS1, PBK, H1-2, PAIP1, MYL2, CHAF1B, MALT1, RIDA, CDKN2C, APEX1, FANCG, RACGAP1, NDE1, BBS10, LSM5, TBX3, NOVA1, CDH13, RINT1, INTS7, PEX13, PRC1, NACC1, GSK3A, CDKN2A, ATG10, AMFR, NAP1L3, FBXO5, CUL3, OXA1L, NCAPG, PAFAH1B1, SMC2, DMWD, RECQL, ANAPC4, NDC80, HMGB1, PRKRA, TRRAP, MTIF3, SRP54, MAP3K11, RPA1, SLBP, ZWINT, NUSAP1, NIPBL, KIZ, ACTC1, POLE3, RRM1, TTN, G6PD, NCAPD2, COX18, SYT1, PRIM2, ATR, PRKCZ, PROX1, DSTN, INTS12, RPS3, MPHOSPH8, CSNK1D, POLA2, SH3BP4, CSTF1, GTSE1, NUF2, ZWILCH, PBRM1, ERI1, BRIP1, CREBBP, LATS1, TAF1, FSCN2, ERCC8, HEXIM2, SYCP1, STAG3, POLA1, MAP3K5, CECR2, GOPC, VCP, CDC25B, REC8, RBMY1B, HJURP, ADD1, SNRPN, LEO1, RP9, OSGIN2, ANLN, KIF15, RAD23A, CDK13, NF2, H2AC4, UPF1, MTRF1
Column: pone.0025991.s001.xlsx-CENPN-Unnamed_1

Genes (275): EML4, DNA2, ERCC8, CDK11B, CCND2, RRM1, PTBP1, NEDD4, NUP98, TOP2A, E2F1, NAE1, CDK5RAP3, RPS19, SMC3, DHCR24, MACROH2A1, NDUFS4, WRN, XRCC5, SNRPG, CTCF, RPS16, ANAPC10, AMFR, MCM3, SMN1, SESN1, KMT2A, BTG2, NONO, PCM1, PBK, NUP62, PBRM1, RAD23A, KIF11, HIRIP3, UBE2V1, INCENP, CSNK1D, SASS6, FOXM1, EEF1E1, PRPF3, PIM2, CENPE, POLQ, USP22, CDC20, TENT4A, CDC27, REPS2, VDR, RAD1, ATG10, KIF22, HNRNPUL1, EID2, TUBG1, CDKN3, INTS7, KIFC1, POLE3, TUBGCP5, PFKM, TPX2, RAD17, PPP2R3B, FOS, CDC42EP5, DCTN1, TTF2, SRSF7, SMG6, CENPH, FANCG, CDKN2D, ERI1, EXOSC3, TYMS, ETS1, IFNG, NUSAP1, FANCC, SART1, ACD, TSPYL2, DNMT1, MNAT1, SMC4, NSUN2, BRD8, FBXO5, SMG1, HAT1, WDR33, ZWINT, DUSP11, EIF4G2, CYP27B1, HIPK2, USP39, AURKA, RACGAP1, TRA2B, CCDC88A, SPAG5, GMNN, DICER1, DSCC1, CEP135, HCFC1, MAPK8IP3, HNRNPH3, ILF3, PLK1, KIF15, ADRM1, CPAP, ADD1, PTK2B, STAT5B, SMC2, MCM6, XRN2, CDC25C, H2AX, CDK13, SMARCAD1, SMNDC1, HOOK3, SLBP, PRKRA, CCNG1, RP9, MSH6, PCNT, RAD51AP1, RTEL1, TLK2, CDC34, EIF3A, ERCC3, BRCA2, HELLS, MAD2L1, DERL2, ABI2, SMARCAL1, CDKN1A, SREBF1, PPP2CA, DDX39A, ANLN, UIMC1, MAP3K2, OS9, CDC7, MCM3AP, KHSRP, SKA2, RNF8, HJURP, SIRT1, CKAP5, RNASEH2A, HNRNPD, EFTUD2, CDKN2A, BTG3, NCAPG, AKT1, SPAST, XRCC6, KRT19, DNM2, GPS2, DHX38, SNW1, MAP4K3, PAIP1, DARS1, KAT5, PSRC1, FANCA, KAT7, EXOSC9, SMARCE1, H1-2, SAFB, BIRC5, DGCR8, MAD2L2, CKLF, POLE2, MSH2, PRKCZ, CHAF1B, TRIB1, DYNC1H1, FAF1, PRC1, KPNA2, NUF2, EIF2B4, MPHOSPH9, CDC23, NOP14, CENPF, CIT, TTK, GTSE1, GEMIN6, RPS13, JADE1, H2AC4, PIF1, CCNA2, NDC80, CCNB1, BUB3, SUPT7L, MIS12, NCAPD2, ING5, CNOT12, SNRNP70, RBBP8, PPM1G, XRCC3, BUB1B, RRM2, KAT6A, TARDBP, CDKN2B, RPAIN, CLASP1, H1-4, KIF23, BUB1, DHX15, DTYMK, NCAPH, KNL1, CSTF3, LSM6, CETN3, SPMAP2, CUL3, ESPL1, U2AF1, KIF2C, ACVRL1, PRIM2, SNRNP200, XPC, SMARCA5, STMN1, PKMYT1, UBE2C, CDC45, H4C1, ORC2, SRSF1, MAP3K10, BARD1, BCCIP, ZNF638, NAP1L4, CHAF1A, ISG20, TOP3A, DLGAP5, CDCA5
Column: pone.0025991.s001.xlsx-CENPO-Unnamed_1

Paper: PMC3189923 (part 1 of 2)
